Paper: PMC11036726
Gene lists read by software from the paper's tables and supplementary files (Rummagene). Names were converted to human gene symbols, whatever the organism studied; row order is not kept.

Column: 12885_2024_12221_MOESM1_ESM.docx-0-Antibody
Genes (14): B3GAT1, CD34, CD44, EGFR, GFAP, MEOX2, NCAM1, SNAI1, SOX10, SOX11, STAT3, TWIST1, ZEB1, ZEB2
